Paper: PMC9762771 (part 2 of 2)
Gene lists read by software from the paper's tables and supplementary files (Rummagene). Names were converted to human gene symbols, whatever the organism studied; row order is not kept.

Column: NIHMS1855378-supplement-Data_Sheet_1_Sci-Seq_of_Human_Fetal_Salivary_Tissue_Introduces_Human_Transcriptional_Paradigms_and_a_Novel_Cell_Population.xlsx-5_-_DT-_Proacinar-gene_short_name
Genes (282): SCD5, MEIS2, RAD51B, ERC1, TMTC2, MUC4, RAPGEF2, BACE2, PRKCI, TMCC1, RERE, EXT1, TBC1D5, ZSWIM6, MAP4, OPHN1, LTBP1, DENND4C, LRMDA, TPM4, PSME4, RASAL2, SLMAP, SIPA1L3, NT5C2, EZR, ACYP2, BCAS3, MSI2, ALCAM, NTN1, MYO5B, GPATCH8, USP54, FOXN3, PTPRJ, RABGAP1L, UBE2H, RAP1GAP2, FOSB, WFDC2, ENPP3, IKZF2, GRHL2, STOX2, ANXA2, NCOA1, MYO1D, FOXP2, NEBL, UNC5C, PELI1, ATXN1, PLEKHG1, RUNX1, GRIP1, ESRRG, CLMN, IGF2BP3, MEIS1, FMNL2, PDLIM5, CUX1, ELF2, SBF2, CCSER1, MBD5, RERG, MARK3, NPAS3, PKP4, ZCCHC7, FHIT, ERBB4, ANK3, MTUS1, NFIA, ELF3, SYNJ2, RANBP17, IMMP2L, LMNA, MYH14, GLIS3, PATJ, EXOC6B, IQGAP2, PLCB1, WSB1, ABLIM1, EHBP1, TCF12, RBPMS, ZFHX3, GTF2IRD1, NCOA2, MACROD2, MAML2, PPP1R9A, AOPEP, VGLL4, KIAA1217, LPP, BMPR2, AKAP13, EYA2, ZNF609, CDH1, CREB5, DTNB, CCL28, ANXA3, CDK6, MACC1, ITPR2, ZFP36L1, GPRC5A, JMJD1C, RUNX2, NIBAN1, DOCK1, TOP6BL, SPATS2L, H3-3B, DAPK1, INSR, TBL1XR1, PACS1, THADA, WNT5B, ATP6V1C2, IGF1R, KRT17, DLG1, STK39, SUPT3H, PALLD, SPIDR, PUM1, ATP1B1, CTNNA1, GPHN, TAOK3, ADK, KANSL1, TTC17, MAML3, PDE7A, BARX2, PAN3, MAP3K13, MLLT3, EPB41L1, PALMD, NR3C2, NFIB, NDRG1, RREB1, SORBS2, VPS37B, CAMK1D, TRIM2, AFDN, PITPNC1, BTBD9, ARL15, PARD3B, LRBA, SAMD12, ETV6, EPHA4, ATP8B1, SAT1, SNTB1, ARHGEF28, ATL2, PAM, SEMA3C, KRT19, NAALADL2, PBX1, ANKRD36C, STAG1, NRXN3, DOCK3, EGFR, DIP2B, FARP1, LIMA1, ALDH1A3, PDE4D, EML4, CNTN4, NXN, TMC5, SETD5, GMDS, NR4A1, SIK3, RORA, MYO6, GNAQ, SVIL, TFCP2L1, SHROOM3, SLC24A3, NBEA, FGD4, WWOX, ST6GAL1, KDM2A, KIF13A, TSHZ2, APBB2, RNF150, MAGI3, KCNMA1, SGMS1, BPTF, BAZ2B, RAB11FIP1, ARID1B, SSBP2, IGF2BP2, FGGY, PCCA, KLF6, TNRC6B, FAF1, MED13L, FHIP1A, ZFAND3, ADGRL3, SH3RF1, SHANK2, RBM6, PTK2, SESTD1, SYNE2, CTBP2, ZBTB20, UTRN, POU2AF1, RBM47, AGAP1, PARD3, RABGAP1, PTPRK, THSD4, NFAT5, MACF1, TANC2, DOCK4, PPM1L, CD9, IGFBP5, STK38, PRICKLE1, KMT2C, EHF, NIPBL, MCC, PLEKHA5, PLEKHA7, TGFB2, PPP1CB, MAPK8, AUTS2, ASH1L, MAGI1, CMTM8, EPB41L4A, PPM1H, NEDD4L, ANXA1, GCNT1, CHST9, SH3PXD2B, EXOC4, FNDC3B, ACSM3, EFNA5

Column: NIHMS1855378-supplement-Data_Sheet_1_Sci-Seq_of_Human_Fetal_Salivary_Tissue_Introduces_Human_Transcriptional_Paradigms_and_a_Novel_Cell_Population.xlsx-6_-_Intercalated-gene_id
Genes (288): TCF7L1, TRA2A, PLEKHA5, GPHN, RUFY3, EVA1C, ZNF609, RAPGEF2, CRPPA, DNAAF9, NAALADL2, MACF1, INSR, ASH1L, DTNB, FARP1, PRKCI, LRMDA, NCMAP, ANK3, ARID4B, EPB41L2, TSHZ2, TRIM2, MED13L, OPHN1, EML4, PGCKA1, DTNA, ATL2, TTC17, ARL15, MAGI3, NFAT5, SNTB1, BIRC6, RAB11FIP1, STK38, NCOA2, GLIS3, SPATS2L, NCOA1, NPAS3, NT5C2, ACSM3, WWOX, TAOK3, USP54, DLG1, RAPGEF5, TCF7L2, VTCN1, PSME4, MEIS1, MAGI1, FAF1, ZKSCAN1, NFIA, MBD5, AGAP1, CUX1, PLEKHG1, FRMD4B, KIF13A, EFNA5, CTNNA1, RABGAP1L, PLEKHA7, BMPR2, SCAPER, SVIL, CHPT1, NIBAN1, ARID1B, STAG1, TMCC1, PBX1, RIN2, RUNX2, SSBP2, SYNE2, WWC1, GRIP1, PCCA, RBMS2, PDE4D, JMJD1C, H2AC6, NSMCE2, PPM1L, PARD3B, RASGEF1B, ADK, PACS1, PDE7A, ANXA3, CNTN4, SORBS2, MSI2, AUTS2, DOCK1, PATJ, LPP, H3-3B, ZFAND3, ANXA1, GCNT1, QKI, IGF2BP2, MYO1D, PPP1R9A, RERG, SAMD4A, MID1, KANSL1, ERBB4, PTK2, NR3C2, THSD4, FHIP1A, ESYT2, CDKAL1, ARB2A, FLNB, PAM, ACYP2, EHBP1, ZFHX3, CDK6, TCF12, MYO5C, RERE, MARK3, EXT1, KCNMA1, KRT19, RBPMS, LTBP1, APP, RORA, FOXO3, PALMD, GALNT1, UNC5C, ZBTB20, FRAS1, THADA, IGF1R, SPIDR, RUNX1, MAML3, EPB41L4A, KMT2C, AFDN, MAML2, CCSER1, NFIB, ARID5B, CPM, CREB3L2, BCAS3, RALGAPA2, TNRC6B, TBL1XR1, PARD3, N4BP2L2, STOX2, ENPP3, ERC1, CD46, NBEA, ERC2, PTPRJ, PTPRK, BTBD9, ITPR2, GNAQ, COL27A1, GOLGA4, AOPEP, LIMCH1, TBC1D5, SETD5, ZDHHC14, ANKRD17, NEBL, PKP4, SESTD1, ENOSF1, HDAC9, GRHL2, PITPNC1, BACE2, SCMH1, EHF, GNAS, KIAA1217, BPTF, VGLL4, EPB41L1, RABGAP1, KRT7, IGFBP5, TMTC2, KDM2A, NXN, CMTM8, FGD4, BCL2L1, RNF150, PAFAH1B1, H2BC8, APBB2, ALDH1A3, MAP3K13, GPATCH8, ABLIM1, PLCB1, PRICKLE1, MTUS1, PDZRN3, NIPBL, TGFB2, MACC1, IGF2BP3, TFDP2, SHANK2, NRXN3, SBF2, SRGAP1, MEIS2, THBS1, RBM47, GTF2IRD1, CCL28, AKAP9, SUPT3H, LIMA1, RBM6, PALLD, PROM1, RAD51B, LRBA, NF1, DENND4C, EXOC4, ETV6, PUM1, FNDC3B, TRPS1, TFCP2L1, TMEM63A, ZCCHC7, SLC24A3, GMDS, FMNL2, IMMP2L, BAZ2B, ZFP36L1, FAM13A, ATXN1, WNK2, BARX2, FHIT, SIPA1L3, MLLT3, USP34, EXOC6B, UTRN, NEDD4L, RANBP17, ARHGEF28, SOS1, PAN3, DCDC2, PRKN, AKAP13, UBE2H, PDGFC, MCC, SHROOM3, MACROD2, SH3RF1, FNBP1L, CTBP2, WNT5B, CALCRL, CAMK2D

Column: NIHMS1855378-supplement-Data_Sheet_1_Sci-Seq_of_Human_Fetal_Salivary_Tissue_Introduces_Human_Transcriptional_Paradigms_and_a_Novel_Cell_Population.xlsx-6_-_Intercalated-gene_short_name
Genes (287): GMDS, PTPRK, TTC17, FAF1, MED13L, MBD5, DCDC2, CAMK2D, ALDH1A3, GNAQ, PDZRN3, OPHN1, GALNT1, MCC, H3-3B, ARID5B, EVA1C, EPB41L2, PARD3B, ERBB4, ZDHHC14, TCF7L2, EHF, STOX2, EPB41L1, CHPT1, RABGAP1, ESYT2, ZNF609, NXN, NPAS3, THSD4, VTCN1, IGF2BP2, MYO5C, LPP, LRMDA, PALMD, IMMP2L, TAOK3, GOLGA4, MACROD2, USP34, GRIP1, SUPT3H, TRPS1, DLG1, RASGEF1B, CD46, CCSER1, RNF150, TMCC1, PGCKA1, WNT5B, NT5C2, QKI, ARID1B, RAD51B, CREB3L2, THADA, TSHZ2, RBPMS, KMT2C, AKAP9, AFDN, RANBP17, SH3RF1, HDAC9, BIRC6, ENPP3, FAM13A, RERG, NIPBL, PTPRJ, PDE7A, NAALADL2, GLIS3, CPM, USP54, COL27A1, TBC1D5, PRKN, KANSL1, SLC24A3, MSI2, WWC1, AUTS2, SOS1, BCAS3, STK38, ABLIM1, RALGAPA2, PAN3, SPIDR, RIN2, MACC1, VGLL4, IGF1R, SIPA1L3, CMTM8, LIMCH1, NFAT5, NEBL, ZCCHC7, MLLT3, PRKCI, TGFB2, SVIL, AGAP1, BARX2, INSR, PCCA, ANXA3, LTBP1, EXT1, PALLD, KIF13A, TFCP2L1, FHIT, PDE4D, FGD4, PITPNC1, PDGFC, SSBP2, MYO1D, CCL28, ZFP36L1, ETV6, UNC5C, CRPPA, ATL2, THBS1, PKP4, PTK2, FLNB, IGF2BP3, MAGI3, EXOC6B, ARHGEF28, RBMS2, NF1, PSME4, SBF2, RAPGEF2, SRGAP1, DTNB, FNBP1L, BCL2L1, ZFHX3, NSMCE2, CDKAL1, TRA2A, SHANK2, PLCB1, TFDP2, SORBS2, NFIA, FHIP1A, SCAPER, EFNA5, NFIB, APP, TCF12, FMNL2, BACE2, GPHN, ANK3, ZFAND3, PACS1, FARP1, RBM6, TNRC6B, IGFBP5, MARK3, NIBAN1, PLEKHA5, ANXA1, LIMA1, SPATS2L, TCF7L1, MID1, PBX1, BPTF, NCOA2, DTNA, ACSM3, SAMD4A, CALCRL, ENOSF1, H2AC6, PUM1, KRT19, BTBD9, DENND4C, KRT7, RERE, SESTD1, PAFAH1B1, MAML3, ARID4B, MAML2, CNTN4, AOPEP, UTRN, RAPGEF5, PRICKLE1, NEDD4L, NRXN3, AKAP13, SCMH1, PAM, CDK6, EHBP1, GRHL2, ERC1, APBB2, PLEKHA7, CTNNA1, MEIS2, ARB2A, PLEKHG1, ERC2, PPM1L, MAP3K13, CTBP2, MTUS1, CUX1, ZKSCAN1, RUNX2, FRMD4B, FNDC3B, ITPR2, RBM47, ZBTB20, TMTC2, GTF2IRD1, NR3C2, N4BP2L2, MAGI1, GNAS, NCOA1, GPATCH8, EXOC4, ANKRD17, DNAAF9, PARD3, KCNMA1, WNK2, FOXO3, GCNT1, FRAS1, ATXN1, STAG1, BMPR2, JMJD1C, SETD5, WWOX, RABGAP1L, NBEA, TRIM2, EML4, ACYP2, KDM2A, ADK, MEIS1, ASH1L, ARL15, PROM1, RAB11FIP1, MACF1, BAZ2B, TMEM63A, EPB41L4A, DOCK1, RUFY3, PPP1R9A, TBL1XR1, PATJ, LRBA, RUNX1, SYNE2, RORA, KIAA1217, UBE2H, SHROOM3, SNTB1, NCMAP

Column: NIHMS1855378-supplement-Data_Sheet_1_Sci-Seq_of_Human_Fetal_Salivary_Tissue_Introduces_Human_Transcriptional_Paradigms_and_a_Novel_Cell_Population.xlsx-7_-_Basal_Epi_Prog-gene_id; NIHMS1855378-supplement-Data_Sheet_1_Sci-Seq_of_Human_Fetal_Salivary_Tissue_Introduces_Human_Transcriptional_Paradigms_and_a_Novel_Cell_Population.xlsx-7_-_Basal_Epi_Prog-gene_short_name
Genes (288): LARGE1, PALLD, STARD13, NFIA, BCAS3, PKD2, FGFR1, NTRK2, CACNB4, PHIP, RBMS3, FTO, TRIO, ARHGEF3, CACNB2, PDZRN3, NTN1, MTSS1, PHACTR4, PPP3CA, SETBP1, NAV2, COL4A2, PELI2, FARP1, PDGFC, KCNMA1, DENND4C, PCNX1, NRXN3, PPP1R14C, DTNB, USP34, NLGN4Y, MED13L, FGFR2, IGF2BP3, PLD5, MBD5, BOC, APP, DENND1A, PUM2, ARID2, CTNNB1, NPAS2, SEMA5A, MEIS1, TCF7L2, COA1, TMEM108, ANK3, LGR6, PLPP1, KIAA1217, SSBP3, ZCCHC7, UTY, LRBA, PCCA, HIVEP3, FNDC3A, RABGAP1, PATJ, BMPR1A, KANK1, MACROD2, STK3, ALDH7A1, SFMBT2, TIAM1, SMAD3, PRPSAP1, KAZN, ACER3, RFX3, KANK4, DYNC1I1, PHF14, SCMH1, DIAPH2, MAN1A1, MYO1D, SRPK2, IGF1R, FHOD3, SPIDR, ITGA6, DLG1, RFX7, ZBTB20, SEMA6A, TENM4, AGAP1, UTRN, NFIB, BIRC6, MARK3, JMJD1C, TGFBR3, MRTFA, ADAMTS18, GNAS, ADK, RPS6KA5, GTF2IRD1, EXOC4, PTPRK, TTC17, CDKAL1, NEDD4L, COL4A1, PLXDC2, GTF2I, DMD, MCC, RERE, KMT2C, GPATCH8, CCSER1, LPP, MMP16, ABTB2, FNDC3B, CUX1, ROR1, CENPP, KANSL1, CDK6, FRMD4A, ANKRD17, FRYL, EMID1, PTPN14, SIPA1L1, ASAP1, TNRC6B, OXR1, TTC28, CELF2, PLCB1, AHCYL2, NXN, TAF15, EXOC6B, RBM6, CHRM3, TTC39C, SBF2, YAP1, MSI2, SLC25A21, NPAS3, MBNL1, ERBB4, SVIL, ZNF292, GRHL2, WDFY3, ITGA9, BRAF, SYNE2, CALD1, KALRN, SPATS2L, DOCK1, MPPED2, PDSS2, MAP7, TCF12, STAG1, IL17RD, PKP4, COL14A1, FHIT, SORBS2, VAT1L, MAML2, AOPEP, RAD51B, FOXN3, FAF1, MAST4, ARK2C, RELL1, ENAH, AUTS2, VCAN, TCF7L1, RBFOX2, ARHGAP24, TBL1X, SH3PXD2A, KDM2A, FSTL4, SHANK2, ASH1L, MEIS2, DNAH14, SETD5, SRGAP1, SMYD3, BICC1, CADM1, SH3D19, YEATS2, BMPR2, KCNQ5, CMIP, MAP4K4, SENP6, FBXO32, IGF2BP2, PDE4D, FMNL2, NF1, LDLRAD3, GNG7, ABI3BP, ADAMTS9, GLI3, BCL11A, ATXN7L1, VPS13B, ZNF609, GPHN, TBC1D5, SDK1, ETV6, PDZRN4, TIAM2, MAML3, PLEKHA5, NSMCE2, GRIP1, PDS5A, NRCAM, MID1, C1orf21, CHD9, NFAT5, PTK2, XPO1, FBXL7, WWOX, EGFR, PBX1, CASK, ZFAND3, BPTF, ATXN1, ZNF521, ACVR2A, CDHR3, PRKG1, PARD3, KLHL29, RORA, ARID1B, LAMA1, RGS12, SIPA1L3, GMDS, EIF4G3, ZNF704, WAC, EPHA7, MAGI1, STOX2, FGD5, ARID5B, NCOA2, EXT1, IMMP2L, CTDSPL, PAN3, ROBO2, PICALM, ATRNL1, LAMB1, ROBO1, ARL15, PUM1, ZMYM2, HMGA2, TP63, FRMD4B, SH3RF1

Column: NIHMS1855378-supplement-Data_Sheet_1_Sci-Seq_of_Human_Fetal_Salivary_Tissue_Introduces_Human_Transcriptional_Paradigms_and_a_Novel_Cell_Population.xlsx-8-_Epi_Prog-gene_id
Genes (285): SIPA1L1, SYNE2, SSBP2, SIPA1L3, ERC1, ATXN1, PAFAH1B1, RBM47, NAV2, FBXL20, ZNF704, RALGAPA2, IGF1R, CADM1, EXT1, MBD5, CTDSPL, ARHGEF3, BMPR2, CDK13, GPATCH8, MSI2, SCAPER, CUX1, NEDD4L, SH3PXD2A, PPP1R12B, HIVEP3, RIN2, MARK3, RERE, N4BP2L2, EML4, FNDC3A, PALMD, PKP4, MTUS1, SVIL, ZNF292, NCKAP5, PPM1L, NAALADL2, TAOK3, JMJD1C, PHIP, NEBL, LPP, NXN, DENND4C, PACS1, NRXN3, STOX2, APP, DNAH14, AUTS2, ADGRL2, SORBS1, NIPBL, DOCK1, FHIP1A, PLEKHA5, DST, NPAS3, FBXL7, SBF2, ARHGEF28, ENOSF1, CTNNA1, CHRM3, MPPED2, MEIS2, RBFOX2, CTBP2, NFIB, PDZRN3, ITPR2, PDE4D, MAML3, NF1, ZBTB20, TBL1X, ADK, TCF12, GMDS, LRBA, SOS1, RBM6, RAPGEF2, TFDP2, PPP1R9A, SPIDR, PARD3, GPHN, FARP1, PRKCI, GTF2IRD1, WNK2, QKI, SETD5, FAF1, PAN3, RABGAP1L, EGFR, PGCKA1, MACF1, ETV6, ANKS1B, ARID1B, GNAQ, FHIT, DLG1, FRMD4B, EFNA5, ITGA9, PTK2, MAGI1, ASH1L, KANK4, COL4A2, EYA2, MCC, AHCYL2, TBL1XR1, BIRC6, PDSS2, CHD9, NCOA2, LRMDA, FGFR1, PALLD, FHOD3, NR3C2, PDGFC, ITGA6, BAZ2B, FMNL2, TSHZ2, KANSL1, NT5C2, TCF7L1, AOPEP, CDKAL1, TTC28, BPTF, ERBB4, YAP1, KDM6A, CALD1, MLLT3, DNAAF9, COL27A1, SORBS2, PTPN14, MAML2, PPP3CA, CHPT1, MYH9, PCCA, TIAM2, ATL2, H3-3B, GNAS, ANK3, ANKRD17, UNC5C, KIAA1217, EXOC4, CCL28, SMYD3, FRMD4A, BCAS3, AKAP13, RUNX1, DTNB, PATJ, MACROD2, SHANK2, PDE7A, KRT19, ZNF609, SLC12A2, SH3RF1, CDK6, ARID5B, GRIP1, ARID4B, EIF4G3, TTC17, MEIS1, MYO1D, IGF2BP2, PUM1, FGD4, RUFY3, SRGAP1, RAD9A, RNF150, FBXO32, TFCP2L1, MAST4, ITFG1, TCF7L2, MED13L, PRKG1, SH3D19, TPM4, TNRC6B, MAGI3, STK39, INSR, IMMP2L, STARD13, MID1, WNT5B, GRHL2, MTSS1, MRTFA, UTRN, GOLGA4, PTPRD, KIF13A, TBC1D5, SENP6, NTN1, PHACTR4, PSME4, PBX1, SMARCC1, CHST9, UBE2H, RABGAP1, FNDC3B, EHF, CMIP, FRYL, CELF2, KAZN, WWOX, CCSER1, RBPMS, FTO, LAMB1, FGFR2, KDM2A, NFAT5, EXOC6B, USP34, SRGAP3, TRIM2, ZFHX3, NSMCE2, ARL15, ZFAND3, ARHGAP24, ACYP2, NCOA1, ZCCHC7, AKAP9, SUPT3H, SCMH1, KMT2C, BTBD9, RAD51B, IGF2BP3, EHBP1, ZNF638, PTPRK, BARX2, SPATS2L, AGAP1, ZMYM4, SHROOM3, ANKRD11, ATRX, GTF2I, LDLRAD3, STK3, NFIA, BRAF, PLCB1, NKTR, RORA, STAG1, DMD, KCNMA1

Column: NIHMS1855378-supplement-Data_Sheet_1_Sci-Seq_of_Human_Fetal_Salivary_Tissue_Introduces_Human_Transcriptional_Paradigms_and_a_Novel_Cell_Population.xlsx-8-_Epi_Prog-gene_short_name
Genes (286): CMIP, DNAH14, KCNMA1, ZNF609, PLEKHA5, FRMD4B, ZCCHC7, SIPA1L1, ETV6, FBXL20, FHOD3, SUPT3H, FRYL, AGAP1, YAP1, MBD5, ADK, RNF150, SYNE2, TFCP2L1, PPP1R12B, RAPGEF2, ACYP2, MARK3, ANK3, LRMDA, SIPA1L3, UBE2H, RABGAP1, FGD4, PACS1, NAV2, NEBL, UNC5C, FNDC3B, PRKCI, COL27A1, ZFAND3, PDE7A, DMD, MYO1D, ARID4B, ZMYM4, SVIL, SOS1, RAD51B, KDM2A, PPP3CA, FARP1, TTC17, ASH1L, USP34, NCOA2, N4BP2L2, PTPRK, APP, SORBS1, ERC1, MCC, MED13L, SMARCC1, PCCA, SRGAP3, PUM1, SENP6, CALD1, PHACTR4, STK39, TIAM2, ITPR2, ZNF704, EIF4G3, TCF12, BMPR2, SH3RF1, RORA, PHIP, LRBA, GRIP1, CDKAL1, ARID5B, PPP1R9A, IMMP2L, ZNF638, CTBP2, PPM1L, RALGAPA2, EXOC6B, GNAQ, STAG1, RUFY3, PDZRN3, MTUS1, BPTF, AHCYL2, ANKRD11, BARX2, BAZ2B, NFIB, KIF13A, ZBTB20, FGFR1, KANSL1, RAD9A, MSI2, MACF1, HIVEP3, DNAAF9, GRHL2, KANK4, RBM47, NTN1, PALLD, MACROD2, ARHGEF28, PBX1, SHROOM3, ADGRL2, TBC1D5, NF1, H3-3B, EXT1, ENOSF1, FAF1, NKTR, TTC28, PDE4D, PGCKA1, KDM6A, NIPBL, GPHN, ZNF292, RIN2, NFAT5, CCL28, KIAA1217, MAGI3, MAML2, SPIDR, GOLGA4, RERE, FRMD4A, AKAP9, LAMB1, IGF2BP3, FHIT, CUX1, PLCB1, SPATS2L, TRIM2, NAALADL2, UTRN, GNAS, PAFAH1B1, SCAPER, DOCK1, SORBS2, BTBD9, TFDP2, PAN3, MID1, ARHGEF3, ATL2, DST, NSMCE2, RUNX1, SLC12A2, EHF, EYA2, PTK2, WNT5B, TCF7L2, MLLT3, MAML3, DTNB, DENND4C, AOPEP, TBL1X, NFIA, LDLRAD3, CELF2, EFNA5, KRT19, LPP, QKI, ATXN1, FNDC3A, GPATCH8, TNRC6B, SBF2, NPAS3, FBXL7, CADM1, PTPRD, MPPED2, ITGA6, FTO, PRKG1, GTF2I, CCSER1, CHRM3, SCMH1, ITGA9, MAST4, BIRC6, RBFOX2, SMYD3, CTDSPL, CDK6, COL4A2, PRRC2B, SH3PXD2A, ARHGAP24, ARID1B, MRTFA, GMDS, NRXN3, PALMD, TAOK3, SSBP2, MAGI1, FMNL2, EXOC4, BCAS3, EGFR, PDSS2, MYH9, GTF2IRD1, IGF2BP2, EHBP1, EML4, NCOA1, STARD13, PDGFC, CHD9, ATRX, STK3, CTNNA1, PARD3, TBL1XR1, KAZN, SRGAP1, NT5C2, BRAF, NCKAP5, CHST9, NR3C2, RBM6, MEIS2, JMJD1C, TPM4, DLG1, RABGAP1L, FHIP1A, ANKRD17, FBXO32, PKP4, AUTS2, NEDD4L, KMT2C, SH3D19, AKAP13, CHPT1, PATJ, WWOX, NXN, ZFHX3, SETD5, INSR, WNK2, MEIS1, CDK13, PTPN14, ERBB4, PSME4, TSHZ2, IGF1R, SHANK2, ITFG1, RBPMS, STOX2, MTSS1, ANKS1B, TCF7L1, FGFR2, ARL15

Column: NIHMS1855378-supplement-Data_Sheet_1_Sci-Seq_of_Human_Fetal_Salivary_Tissue_Introduces_Human_Transcriptional_Paradigms_and_a_Novel_Cell_Population.xlsx-9-_SGSC-gene_id; NIHMS1855378-supplement-Data_Sheet_1_Sci-Seq_of_Human_Fetal_Salivary_Tissue_Introduces_Human_Transcriptional_Paradigms_and_a_Novel_Cell_Population.xlsx-9-_SGSC-gene_short_name
Genes (286): ENOSF1, MMS22L, RAD51B, RABGAP1, IGF2BP2, ADK, ITPR2, PCCA, RRM2, ANK3, SHANK2, PLCB1, C21orf58, AUTS2, MACROD2, MBNL1, GNAS, CHRM3, SREBF2, ZNF292, TBC1D4, AFG2A, ARHGEF28, ATAD2, MELK, EXOC6B, PKD2, EZH2, HP1BP3, SIPA1L3, MSI2, SYNE2, KANSL1, PPM1L, CEP192, BPTF, TNRC6B, ANKRD17, WWC1, EIF4G3, FAF1, FHIT, NF1, APP, PGCKA1, DIAPH3, DNAH14, SMC5, PHIP, SRSF4, CCSER1, MACF1, FRYL, PPP1R9A, CDC25C, ETV6, LRBA, ZFAND3, EXOC4, GRIP1, IGF1R, NUCKS1, MAST2, BUB1B, RBL1, CAMKMT, PTPRD, DIAPH2, CIT, TMCC1, GPHN, ZNF704, PHLPP1, RALGAPA2, LCORL, NCALD, CTBP2, SLC12A2, ZFHX3, TMEM108, DOCK9, XPO1, PARD3B, LHFPL2, SBF2, ASH1L, PDE4D, SEMA6A, MBD5, DOCK4, TIAM1, GPCPD1, RAD9A, FANCA, PACS1, MAGI3, CUX1, ARID1B, INSR, VCAN, SH3D19, ACACA, DTNB, PAG1, HMGA2, PDS5A, TCF4, PDSS2, PBX1, CENPK, STOX2, CHPT1, SCMH1, PDZRN3, TRAPPC9, FLNB, MPHOSPH9, CENPP, FGD4, MAML2, CHD9, ENAH, ERC1, SVIL, WWOX, KANK1, NFIC, FANCI, POLE2, CMSS1, SETD5, SRPK2, WNT5B, STAG1, CDKAL1, RBM6, ADGRL2, ASPM, KNTC1, RERE, FBXL7, SMARCC1, NAV2, JMJD1C, FNDC3B, NFAT5, FHIP1A, NSMCE2, SCAPER, ZRANB3, MEIS2, RANBP17, PRKDC, UNC5C, KCNMA1, PRIM2, RORA, ZCCHC7, IMMP2L, MAST4, NAALADL2, TLN2, STARD13, KMT2C, ZBTB20, CNKSR3, CSMD1, APOLD1, SORBS2, TTC17, ASAP1, KNL1, LDLRAD3, SHROOM3, ESRRG, SCLT1, PKP4, STK39, BRIP1, FRMD4B, PAN3, KIF4A, MGAT5, MEIS1, BRAF, SMYD3, TPD52, NDUFAF6, AGAP1, SETBP1, SSBP2, CACNB2, ERBB4, SPC25, NSD2, CEP128, MAGI1, GMDS, OSBPL1A, ROR1, TBC1D5, KAZN, PUM1, EFNA5, EHF, ZNF730, BRCA1, NEBL, FNDC3A, RABGAP1L, EML4, PTPRK, CCDC14, YAP1, PARD3, PALLD, TCF12, ATAD5, MMP16, CADM1, STIL, AKAP13, PDGFC, SPIRE1, NFIA, CADPS2, KIF18B, RAPGEF5, POLQ, FANCC, NCAPG2, PTK2, RBFOX2, RBM47, MIS18BP1, ITGA6, NFIB, EHBP1, ITGA9, MND1, WDHD1, CELF2, SND1, SRGAP1, SSH2, EXT1, NCOA2, BARX2, MCC, CHST9, PLEKHA5, CDK6, GTF2IRD1, SMCHD1, PLCH1, TCF7L2, CARMIL1, SPIDR, ELAPOR1, WNK2, FTO, SLC24A3, GPATCH8, FGFR2, MYO5C, SPATS2L, ZFR, USP34, FARP1, DOCK1, FMNL2, TCF7L1, GUCY1A1, GOLGA4, TAF15, ATXN1, PHACTR4, PATJ, UTRN, LPP, IGF2BP3, KIAA1217, NEDD4L, SH3RF1, NXN, ARHGEF3

Column: nihms-1855378.pdf-0-Gene_name
Genes (9): KRT15, MMP16, SLC12A2, THSD4, LGR6, EZH2, MUC4, KRT19, ACTA2
